Source: Rummagene, which extracts columns of genes from supplementary tables. Genes are given as human symbols even where the study used another organism, and not in the table's order.

Genes (103): TMED4 SUV39H2 KIFC1 SLC39A1 MT1E GLO1 SYNGR2 IL6 ZNF503 ITGB8 MSMO1 RRP7A TWF2 NPTN ZDHHC3 P3H2 CMTM4 CRB1 SPCS1 CLDND1 CCND1 IDI1 AKR1B1 DUSP5 LCOR SLAIN1 AHNAK2 TPP1 CHST14 AOX1 INO80C DNAJC1 UQCR11 DPYSL3 CXCL1 IGFN1 SEMA3A DNAJB9 HSPB1 SLC2A13 PUDP TCF19 RSL1D1 PRKCSH CRIM1 SESN3 SNRPA CLDN12 GMPR2 MYCBP HLA-F PPAT BCL2L12 CCN2 RAI14 TMEM64 ADAM19 NLN MTX2 FAM20B STK24 CA12 MKNK2 LONP2 FBN2 SS18L2 RFK EFNA1 ARMCX6 BCAT1 MEOX1 JARID2 TP53 CFL2 LYPLA2 SPRYD4 LATS2 FMC1 STRADB SMIM14 OSMR CRTAP ACSL3 C6orf120 MGAT4B NRAS DSG2 BTG2 PGRMC1 VDAC1 RNF24 SINHCAF PURB SRF AXL UGP2 NOLC1 PTPN11 CPA4 H2BC12 AGO1 SLC29A2 G6PD
Column: mmc2.xlsx-DEG_siU1A-ID
Caption: out of 104 with B > 0, logFC>1 were downregulated (Figures 2B, S2C and **Table S1**)  Table S1. Genes deregulated after U1A depletion

Genes (102): MT1E CRIM1 PURB EFNA1 ADAM19 SYNGR2 SLAIN1 RNF24 SLC39A1 LONP2 RAI14 LATS2 LCOR NRAS FAM20B PPAT AGO1 CRTAP ARMCX6 CA12 UQCR11 TP53 CLDND1 SINHCAF STK24 ACSL3 CFL2 CPA4 DSG2 DNAJC1 GLO1 TMED4 DNAJB9 CXCL1 SLC29A2 DPYSL3 GMPR2 BCAT1 VDAC1 TPP1 IDI1 ZNF503 SRF OSMR MGAT4B BCL2L12 AHNAK2 MTX2 MSMO1 ITGB8 MEOX1 MYCBP SEMA3A IGFN1 BTG2 NOLC1 SLC2A13 AOX1 TMEM64 LYPLA2 TWF2 PUDP HSPB1 TCF19 NLN CRB1 AXL P3H2 INO80C RFK PRKCSH CMTM4 UGP2 PGRMC1 SMIM14 CCND1 SPCS1 H2BC12 DUSP5 MKNK2 SNRPA AKR1B1 RSL1D1 SPRYD4 SS18L2 JARID2 CHST14 SUV39H2 FBN2 KIFC1 RRP7A NPTN HLA-F PTPN11 SESN3 CCN2 STRADB CLDN12 IL6 C6orf120 G6PD ZDHHC3
Column: mmc2.xlsx-DEG_siU1A-gene_name
Caption: out of 104 with B > 0, logFC>1 were downregulated (Figures 2B, S2C and **Table S1**)  Table S1. Genes deregulated after U1A depletion

Paper: PMC9136276
